Paper: PMC7023369
Source: Rummagene, which extracts columns of genes from supplementary tables. Genes are given as human symbols even where the study used another organism, and not in the table's order.

Column: biomolecules-10-00011.nxml--Gene
Genes (8): SOD2 CCL2 CXCR3 CYBB GAPDH GSS CYP2E1 IL6
